Paper: PMC3000806 (part 4 of 4)
Source: Rummagene, which extracts columns of genes from supplementary tables. Genes are given as human symbols even where the study used another organism, and not in the table's order.

Column: pone.0014272.s009.xls-BI5_12h-HGNC_gene_symbol
Genes (325): SEC61G, PAICS, PDGFA, SOX13, E2F7, PPP1CB, RMI2, SERPINB4, ID3, TYMS, DOP1B, GNA13, CENPU, CYP3A5, PLCXD1, EXOSC5, PLEK2, FBXO38, PAPSS1, CDC45, SSTR2, POLE2, ZFP36L2, ALDH1A1, H3C4, SLC5A8, TIPIN, SLC29A1, POLQ, TRIP6, AGFG1, UNG, PCNA, CCNG2, MTURN, POLD1, ZNF669, WDHD1, BIRC3, BAIAP2L2, NCR3LG1, SERPINI1, CDK4, PDSS1, GABARAPL2, ABCE1, EPS8, SEMA3C, TCN1, VPS26A, RABL2A, SRSF7, H4C8, TMPRSS4, USP8, SPRR1A, AK2, CCN1, GGH, FJX1, CDKN1B, SLC38A5, DSP, RNPC3, WDR74, MAPK9, TNFRSF25, ALDH3A1, TBC1D32, HIF1A, RFC4, BAD, SMAD5, SCGB1A1, MIGA1, SFN, ZNF223, MRPL12, ORC1, WDR36, ATOSA, NME1, ARK2C, NFIA, NUBPL, VWF, ZNF600, POLA1, ATAD2, PLEKHA5, BLM, SPAST, DEFB1, DUSP6, RRS1, OAF, TRIM47, ALG13, MDK, HMGCS1, CASP6, DDIAS, PHB1, ALDH3B1, TAF1D, SYNE2, MIX23, DAPL1, CLCA4, CAD, EML4, SOX9, RGCC, IL1B, MCM2, TUBB3, SLC20A2, PLAC8, DTL, DCLRE1C, SLC43A3, GINS2, LIG1, NASP, PSG3, ICA1, LRATD2, WFDC2, RAB7B, WSB1, MTHFD1L, MOB3B, PNRC2, MND1, HES6, MCM3, UHMK1, MAD2L1, TGIF1, VPS41, IQCN, MCM10, PRSS23, HMGB2, ATXN1, KRT7, BGN, TBL1X, XDH, CDC25A, ETV5, KCNK1, HPGD, H2AC20, SF1, RPL36A, CYBRD1, FAM81A, C1GALT1, SNX5, FLG, DDX21, NR4A2, APPL1, ULK1, ABCG1, TGM1, SYN1, HACD4, PSG5, CSRNP1, DKK1, H4C5, NKX3-1, ARFGEF1, TTYH2, MCRIP2, PAXX, NCAPG2, CLDN8, PTPRZ1, CITED4, LEPR, CDH4, LIN7C, FABP5, BMP8B, ADI1, SIRPA, MELK, BCAT1, ABCC3, SNAP23, ADAM8, FAIM, ACY1, SFXN4, FAT3, DCPH1, PTHLH, INSIG1, GET1, TLE5, TES, FBXO15, GART, CKS2, PMEPA1, CDKN2B, ICA1L, KLHL7, USP49, TMEM128, TDP2, SLC39A1, DUSP11, PNPLA8, YTHDC1, MFAP5, PYCR1, TAGLN, SUMO1, POLE, KITLG, TUBA4A, HECA, CENPK, ALKBH2, MCM6, CD320, RPTN, ID2, ZMYND19, CAPZA1, COG3, PROC, PLPP2, NBPF14, IDS, PDCL, MBNL3, MCM7, MCM5, SNRPN, PAPPA, TP53, NRG1, CYP26A1, APCDD1L, SLC29A2, STRIP2, CLEC2B, RTN3, PLA2G2D, EXO1, SRM, CYP1B1, LCN2, PSAT1, SETBP1, RFC3, TIPRL, HPDL, PLLP, G3BP1, RRM2, PURA, LLGL1, TCEA3, PCDHB9, TMEM38B, DUT, IER3, SRSF11, ANXA10, SP110, NEK2, IGFBP3, CENPM, SLC25A15, CHCHD10, SNAPC1, RAB33B, SLC71A1, ASIC1, CDC42EP5, SERTAD4, TP63, CLCA2, GJB2, IGFBP6, HPRT1, CCNE2, TMEM97, CEACAM6, HOOK2, TIA1, SLC12A2, CIDEB, CHAF1A, ELFN2, LYAR, CMTM7, ALDH3B2, SERPINE1, CAVIN2, RPL14, KLK10, TEDC2, CEBPD, ECM2, RUMY4, TMEM139, H2AC18, IFRD2, FBLN1, CHEK1, LRRC58, KPNA2, CCAR1, TSPAN13, KLK13, CTSD, PI3, XRCC3

Column: pone.0014272.s009.xls-Ex1_2h-HGNC_gene_symbol
Genes (203): BIRC3, STK40, IRF2BPL, MYLIP, RGS12, ZNF165, CCNF, DUSP10, RBM14, AURKA, SOX7, TICRR, HES1, C1orf116, DDIT4, ARID4B, MTUS2, ID2, SACK1D, SMOX, KPNA3, F3, SDCBP2, SPRED1, SULT1A1, GNB4, TNFRSF12A, PSRC1, SPRY4, ETV5, ZSWIM4, GJB2, CSRNP2, AEN, GJB4, EGR2, ADORA2B, RIPK4, FNDC11, EIF5, ASS1, DUSP5, CD44, CBL, TENT5A, KIF20A, CD55, RASD1, CHMP1B, SPRY2, CENPA, BCAR1, RUNDC1, ATOSB, TRIB3, TNFRSF10B, GPER1, ENC1, SPRR1A, TGIF1, MPLKIP, GAS1, OSR2, PLAC8, CTNNAL1, TGFA, SNAI2, CEBPB, HJURP, KCNN4, KLF2, PIF1, GGA3, ZNF763, IER3, PTGS2, VAV3, GADD45A, TGM1, SLC20A1, ZNF365, EGR3, HBEGF, DUSP4, TNFRSF11B, NR2E3, OSBPL8, RAB7B, PTPRE, IRX3, SLC16A3, RASL10A, C6orf141, CHST15, HSPA4L, SERTAD4, P4HA1, TRIB1, CXCL8, CD79B, BRD8, SLC16A5, CLCF1, NOXA1, OLFM4, ANKRD13D, CEBPD, FBXO32, EXPH5, KIAA0040, CDK5R1, ITPRIP, CEMIP, BCAR3, STX19, ADM, GRPEL2, NET1, ARID5B, TMEM40, GOLT1B, FLRT3, THBD, NXF1, ST3GAL4, S100A3, RAET1L, ATP6V1B1, PRP4K, HAS3, P2RY2, KLF6, TSC22D1, MXD1, DUSP6, MN1, RFX4, ANKRD46, EGR1, ATF3, DLC1, GJB3, BHLHE40, VWF, MIB1, NR4A2, KLF13, CREBRF, HS3ST1, PFKFB3, BMAL1, AGL, HEY1, SGK1, IL1B, DST, IL1A, CASP9, HMMR, FOSL1, STC2, HAS2, VPS37B, GLS, ATF4, IRX4, CHAC1, PHLDA2, VEGFA, OMD, ID1, TMEM236, FAM110A, FGD2, KLK11, SOWAHC, GCNA, ARRDC4, HRK, BMPR2, SHOC2, PHLDA1, AVPI1, LGALS7, TMSB4X, H1-1, CCNA1, HYLS1, TMEM79, RC3H2, F2RL1, SCNN1A, IVNS1ABP, PIM3, ARNT2, BAMBI, ARHGEF2, TMT1A, CLDN8, ZBED2, FOS, ARK2C, EPHA2

Column: pone.0014272.s009.xls-Ex1_4h-HGNC_gene_symbol
Genes (309): HOXA2, HMMR, PCK2, TGFB1I1, STAMBPL1, CASZ1, IL1A, TNFRSF12A, NR4A2, SPRED1, MLKL, OLR1, CD55, AVPI1, EGR2, LRFN4, TMEM131L, SCARA5, C1orf116, VPS37B, RGMA, CHMP1B, ID1, MAP3K8, CCN2, F2R, HEY1, GJB2, NHS, MYLIP, KIF20A, PPTC7, IER3, SEMA4B, CXCL6, CCNA1, TMEM70, TOX2, UBASH3B, ARL4A, S100A2, BCL3, LRIF1, SMOX, ERP44, JUNB, INO80C, LRRC75B, DLC1, PLLP, C1QTNF6, METTL1, BIRC2, CCNYL1, CDKN2B, IL4R, WHAMM, NIPAL4, LSMEM1, ZBTB43, HAS3, DDIT3, ADARB1, CCND1, CYP1A1, BRWD1, S100P, MED22, CNST, FOSL1, TNFRSF1A, GJB4, DHRS9, MYC, LIPG, ATOSA, SLC2A3, UGCG, PPM1B, CEBPD, PDCL, FHL2, ANXA10, HRK, RBM14, GMCL1, DUOXA1, TTC14, TRIB1, CBR3, SH3PXD2A, AMY1B, ARNT2, IL1B, JUN, ANTXR2, SCARA3, HES6, MN1, DUSP4, ASS1, RASSF5, SLC7A11, NUP58, RBM4, ZNF365, FAM222A, UPP1, XPOT, STC2, PER2, TGFA, CEBPB, SPRY2, PTGS1, GSKIP, ARHGAP30, PTGS2, SACK1D, KLF5, KLF11, SLC35C1, GLS, TMEM171, FST, OVOL2, ADGRF1, PCED1B, MTHFD2, AKR1C3, GAS2L3, TENT5B, SH3RF2, PHLDB2, RC3H2, SH3RF1, FAT2, FOS, NOCT, PPRC1, PLEKHA3, BMAL1, NIBAN1, VAMP1, MICAL2, CRYBG2, C6orf141, SERTAD4, ZNF165, NCKAP1, SPTLC3, ARHGAP21, AEN, GRB7, ARHGEF4, ZNF385A, ADORA2B, PCDH7, GADD45A, PGAM4, TSC22D3, KRT16, VASN, CCNY, ITGA2, RBM12B, PSRC1, IRF7, SERPINB8, MANEA, INSIG1, DUSP6, RAB24, JMJD4, PLOD2, RAP1GAP2, MSMO1, CXCL8, DDIT4, MSL3, SACK1A, TRIB3, WFDC3, INF2, ABCC5, ASNS, IRF2BPL, SF1, SGPP1, PTP4A1, PTHLH, CYP26B1, KCNG1, GNA15, PHLDA1, NPTX1, GABARAPL1, TMT1A, SVEP1, ATF4, PAPPA, NRP1, ANKRD22, ADM2, TVP23B, TRIM23, PLEC, PTPRE, SP3, VEGFA, PGAP4, COPS2, NR3C1, AKR1C2, ECM2, EZH2, ME2, FOSB, PLEKHA7, HS3ST1, KLHL15, FAM167A, TENT5A, TSKU, RNF6, TNFSF10, TNFRSF25, TNIK, SSH1, RAB7B, KLHL28, XBP1, SPRED2, CKAP2, ACER3, RYBP, ERRFI1, IRX4, ITPRIP, ST3GAL4, ARHGEF16, GPER1, GPT2, CHAC1, ZBED2, RIN1, ZBTB4, CDK18, GJB5, PPP1R26, LAMA3, RHOV, GBP6, NME2, HBEGF, ALPG, BTBD1, SLC16A3, MATR3, CASP9, HES1, IRS1, CDC42EP1, FICD, DNASE1L3, TMEM51, LDLR, FGFBP1, ID2, DST, PIK3IP1, DKK1, CCN1, JADE2, ZNF264, SLFN5, TIPRL, NUFIP2, PPARG, HSPA4L, CAPRIN2, GNG11, ZNF750, CUX1, GRHL3, NPAT, FJX1, ZWILCH, FLRT3, SULT1A1, YPEL3, DAPK1, CLCF1, EGR1, PLEKHG3, RAD21, FAM43A, DUSP10, BARX2, DYRK2, MVD, DBNDD1, PTK6, TP53INP1, WNT7A, F3, SMC2, CHMP6, IRX3

Column: pone.0014272.s009.xls-Ex1_12h-HGNC_gene_symbol
Genes (663): MAP2K6, LRP8, IL1A, AEN, GPT2, IFIT1, C5, PER2, MSMO1, TP53, H2AC20, PLA2G4F, VSNL1, FAM81A, C1orf54, SREBF1, SETBP1, CASP6, MCM10, KRT16, DUSP4, TOM1L2, ADAM8, OAS1, ECE2, MACROH2A1, EPHA1, SPTLC3, SLC3A2, SPINK5, EGR1, SRM, MAP7, TSC22D3, ENTPD6, GLS, APPL1, KREMEN1, TXNRD1, PLEKHA6, IFI27L2, DEGS1, VEGFA, INF2, TPM2, CDC45, PUS7, OSBP2, TIMP1, DAPK1, GABARAPL1, XBP1, PSAT1, HMMR, BCL3, POLE2, ARNT2, SRXN1, DDIAS, DENND10, MIX23, LTB4R, SALL4, KLF11, SLC5A3, PARP9, CLIC3, ACSS1, RNF19A, C9orf152, TNFSF9, CYP27B1, IFNE, HNRNPAB, HSPA4, KCNS3, PNPLA7, KCTD12, ABCA1, SCGB1A1, ATOSA, KLF13, ERRFI1, PCED1B, FASN, CDA, CLINT1, RRBP1, H4C8, PTHLH, ALOX12B, ACLY, DTL, PI3, MBOAT2, MYC, OLFML2A, VANGL2, CEBPB, ELF3, ISYNA1, GBP6, TGM1, ALDOC, FLRT3, MMP10, VIPR1, HCFC1R1, IRF9, RRS1, CTPS1, PPP3CA, KIAA0513, TOM1, FAM43A, ACAT2, BAIAP2L2, HR, DLC1, SLC7A11, MSI2, KCNIP3, NMRK1, GNE, INSIG2, RHOV, TBL1X, NFE2L3, RAB7B, MAPKAP1, F3, ZNF318, P3H4, RBMX2, LGALS1, PLCXD3, FBXO32, GTF3A, PRNP, DYRK2, MLXIPL, BIN1, GPR37L1, BCL6, PRELID1, SYNE2, SH3BP1, EGR2, UAP1L1, TPPP3, GLUL, CEBPG, AARS1, CYBRD1, PTPRR, NDRG4, CYP4V2, TMEM158, TENT5A, MTHFD1L, ETS2, EPB41L1, BMF, PLPP2, POMGNT1, DLX1, DST, AMOT, PC, GULP1, IL1B, NRG2, CLCF1, GALNT5, SLC1A3, TRIM6, MVP, TRAFD1, CCDC80, FOSB, CAPNS2, EPS8, ANO6, GCLM, DUSP6, PDGFA, HES5, TP53INP1, HCAR2, TSC22D1, ADHFE1, DNASE1L3, AGFG1, PAQR4, PMEPA1, SH2D5, TRIM5, TMPRSS4, METTL1, ITGB7, IRF7, PALLD, ZNF165, HSPA9, DDX21, PCK2, IKBIP, TNFRSF25, BFAR, NKX3-1, KLK11, LRCH4, HIF1A, TIMP3, CLCA2, PDP1, APAF1, RAC2, DPM2, MUC16, ACTB, OAF, CGN, BOLA2, TYRO3, ACSL1, CD70, TNFAIP2, AOAH, MAPK8IP3, LDLR, SCNN1A, YPEL3, TRIM38, MAF, DRAP1, PLA2G10, TXNDC5, TLCD3A, BCO1, PRELID3A, SAMD9L, ATXN1, SLC25A23, EAF2, ALPG, RNF152, SLC12A8, IFI6, DSG4, HS3ST1, NIPAL4, ARK2C, CD14, DHCR7, H1-2, PLEK2, NCR3LG1, TRIM29, SRSF7, PRR15L, FOXA1, HEY1, STAMBPL1, TNC, AVPI1, SLC25A22, CYP26A1, CLEC2B, H4C5, CYP1A1, U2AF1, WFDC3, PLAUR, SLC5A6, LPIN1, GCLC, SYN1, SCHIP1, TNFRSF21, IGSF9B, SLC25A15, CDKN2B, PHLDB1, IER3, PPP1CB, TMT1A, CEL, IDH1, KLHL24, BRI3BP, HMGCS1, MECOM, MAP2, ADSS2, KCTD15, S100A3, EXO1, TNFRSF12A, ID1, HPCAL1, ISG20, SELENOI, FBLN1, MTSS1, MMP13, HBP1, CMTM7, FABP5, ASNS, IL1RN, PLXNA1, NSG1, GAS2L3, ANXA9, ADGRA3, UBL4A, RASSF5, NAA15, FSCN1, ANKRD28, RBMS1, LIMK2, MPRIP, FNIP1, DAPL1, FBP1, SH2D3C, FAM107B, GRB7, FGD3, SNX30, AAK1, CTH, FNDC11, TNFRSF6B, PAICS, F12, YARS1, C1QTNF6, MPPED2, SEMA3C, HNRNPF, FAXDC2, ALKBH2, HCAR3, SLC1A4, DDIT3, FAM167A, CEBPD, CTNNBIP1, TTYH2, PTK6, CBR3, CASP9, GPRC5A, TP53I11, SNCA, NT5E, CCNG2, NGEF, TNFSF10, PINK1, LRATD2, PUS10, ITGB1, MCM2, SACK1A, LSS, MVD, ASIC1, SCNN1G, NFIX, ELFN2, MAL2, NOLC1, TRIM47, MUCL3, TNFRSF11B, IFIT3, H2BC5, PDLIM7, SERPINE2, KLK13, NAP1L1, CDC42EP1, TIPIN, TINAGL1, IDI1, GPNMB, SMAD7, ECM2, DUSP10, SPAG1, LARP6, TLE5, CYP4F3, SMOX, PTPRE, CHAC1, MAOA, PGM2L1, VWF, CYP3A5, PYCARD, SAC3D1, ETS1, JUNB, CYP1B1, TH, HROB, MND1, RDH13, MOCOS, PPRC1, ASS1, SNX24, BFSP1, NEU1, CDK4, LYAR, GNG4, RNF39, UGT2B7, PUS1, BNIPL, HSPB3, CBLN3, PLEC, IARS1, CD46, ARID5B, LAMA3, ODC1, SYTL2, SOX7, ACSS2, CDH5, SCEL, CCDC92, FOSL1, TSPAN5, ABCC3, SERPINB1, MVK, PYGB, ACTN1, CIDEB, ADGRF1, PROC, LYPD1, PPARGC1B, GJB2, FILIP1L, SPRED1, DAPK2, PLPP1, VAV3, GET1, SAMD9, CCNDBP1, SAT1, CCN1, CREBRF, CITED2, DHRS9, IDS, RALGPS1, EPHB6, H3C10, ULK1, RUNX1, LDLRAD1, FDFT1, SEMA6D, FXYD3, BMAL1, ORAI3, ITGB4, HBEGF, ID2, SPRR1A, NME1, IP6K1, TP53INP2, S100A2, RAP1GAP2, NFKBIA, AAMDC, NEDD9, MTHFD2, EPGN, CLCA4, CGGBP1, GOLIM4, WFDC2, ETV5, LPCAT4, ECHDC1, ATF4, DOCK8, GINS2, GSDMC, PTTG1, TSPAN4, PSPH, SDCBP, MLKL, S100A4, PELI2, ZSWIM6, CBS, ZNF519, ARL14, IL15, ATR, E2F7, WFDC11, PRSS3, SCARA5, CAV1, KLK10, ANKRD20A1, MICAL2, MBNL3, DVL2, IGFBP3, DDIT4, RHBDL1, CD24, ARHGEF4, VGF, SLC31A2, MFGE8, OLFM1, CEACAM6, H2AC6, BTBD16, AMD1, KCNG1, TMPRSS7, CD55, CA12, CDH2, ALDH3B2, TCEA3, CDCA7L, ATP1B3, ADI1, TMEM37, SLC1A5, OSBPL1A, SERPINB7, LONP1, VMP1, TUBA4A, NRG1, FBXO4, KRT6B, TRIB3, CEBPA, DBI, CRYBG2, BAG1, PLLP, MST1R, MTURN, H2AC18, ME2, GABARAPL2, XDH, TCN1, CLIC4, CDK11A, MAP3K8, SOX13, FERMT2, PADI4, YTHDC1, OLR1, SLC2A12, WARS1, INSIG1, CCND1, SYK, CLDN1, CYP4F12, NRP1, PAPPA, GPSM1, AHCTF1, ARHGAP30, NEDD4L, TJP3, NMT2, POU5F1B, TES, RAB26, PPP2R2B, NPTX1, DEFB1, STARD13, MSLN, FUT4, VPS37B, RNASE4, H3C4, C6orf141, SC5D, PIK3IP1, PLAAT4, FOS, NMU, SMARCA1, RGS2, RHBDD1, RRP12, RGMA, MAL, GBP2, IRS1, MYLIP, CAMK2A, HOMER2, SGK1, HES6, ADM2, BCAT1, ASCL2, EIF2S2, RAET1G, LTBP4, SH3RF2, LAD1, PTGS2, ANKRD29, LTBR, NHS, STEAP4, PRKCD, CDC25B, SLC66A3, PTGES, PYCR1, ANXA10, TMEM38B, ALDH3B1, TOX2, C1GALT1, HSPA5, IL33R, FJX1, DIPK1B, IRS2, CCDC146, EML4, SLC20A1, KRT6C, PDSS1, MDK, ABHD3, PNISR, CMSS1

Column: pone.0014272.s009.xls-Ex2_2h-HGNC_gene_symbol
Genes (171): GJB3, LCOR, SLC25A36, CCNA1, ST6GALNAC5, PKM, S100A3, TNFRSF12A, GSKIP, ARRDC4, TMTC3, PHLDA2, CCND1, ST3GAL4, WFDC3, PPAN, HBEGF, ARTN, NAP1L1, CDKN1B, GJB2, EIF5A2, BCAR1, TNFSF10, BRMS1L, HRK, FNDC11, NXF1, PLEKHF1, NIPAL1, ID3, ZNF280C, CSNK1G3, F3, SLPI, OMD, RGS12, ARHGEF2, DEPDC1, NUFIP2, PTPRE, CNOT7, AEN, TATDN1, FAM110A, SOX7, TMEM40, ARID5B, KLHL28, CEMIP, CCDC117, YWHAG, BCAT1, CHST15, BMAL1, LTN1, DUSP10, BEGAIN, BCL6, CREBRF, CSRNP2, CD79B, IL1B, ZBED2, OBI1, PTGS2, OSBPL8, FGD2, DUSP4, HES1, RC3H2, SMOX, KLF6, RSRP1, HSPB3, LMO1, HAS2, CXCL8, P2RY2, FLRT3, MTPN, AVPI1, RASD1, ANKRD13D, PHLDA1, SHOC2, TSHZ3, APCDD1, IRX4, ADORA2B, SLC16A3, NR2E3, SPRY4, E2F3, SCG5, AOPEP, TMEM123, MIX23, PAN3, ZNF823, C1orf116, RAP1GAP, IRF2BP2, ENC1, KLF13, UQCRB, RYBP, CLDND2, CEPT1, TGFA, DDIT4, CETN3, VPS37B, PTHLH, G3BP2, FOSL1, ZNF679, FGD3, VEGFA, DUSP6, RBM14, LDLR, EDAR, MXD1, HAS3, ITGAV, IRF2BPL, LTBP3, TNPO1, TSC22D1, HELZ2, BAMBI, ABHD17B, STRN3, EGR2, AMD1, IER3, IL1A, ACP3, EGR1, AMY1B, GNA13, CLCF1, TRIM23, ZNF365, HCAR2, JUN, TRIB1, TDG, MYADM, HS3ST2, GALK2, TICAM1, WDR26, PRP4K, BLOC1S4, KCNN4, THBS1, GADD45A, RECQL, CDK5R1, DLC1, ARID4B, CBFB, NUDT21, HMMR, TMSB4X, TMEM236, DUSP5, NET1, GAD1

Column: pone.0014272.s009.xls-Ex2_4h-HGNC_gene_symbol
Genes (331): PSD4, GRHL3, SERTAD4, SRGAP1, TRIP6, ATOSB, ITCH, NR4A2, DUSP5, STAMBPL1, ADARB1, CHMP1B, KLHL24, DUSP6, PROC, FGD2, ADORA2B, NEDD4L, CRY1, SGK3, OLR1, SLC16A3, GBP6, ZBED2, MAFF, FAM167A, ERRFI1, LRATD2, CXCL8, IRS1, RGMA, GABRE, UBASH3B, LPCAT4, FGD3, PCDH7, JUNB, ASIC1, FST, FOSL1, CCDC9B, C10orf67, FHL2, PTHLH, ITPRIP, ARHGEF4, BCL3, GAS2L3, BAMBI, MED22, RYBP, PCED1B, TXNRD1, VAV3, AMY1B, SCARA3, NMRK1, ODC1, SMOX, CRYBG2, THBS1, NUF2, VASN, PLEKHA7, IFNE, HSPA1B, NMU, BCL2L1, NUFIP2, INSIG1, EGR1, IL4R, PTK6, TNFRSF14, CAPRIN2, CBR3, TYW3, PRODH, ANXA10, EZH2, BMAL1, TCF12, IGFBP3, FAM53C, PHLDB2, ANTXR2, FLRT3, DNAJB14, IRF2BP2, HEY1, ST6GALNAC5, TNFRSF12A, LRRC75B, CNST, C1QTNF6, HOXA2, C1orf116, TRIM23, DUOXA1, WHAMM, AVPI1, CYP27B1, SULT1A1, CEMIP, RBM12B, SPRY4, SLC2A3, ITGA2, BRWD1, EPN3, NGEF, F3, SPRY2, PLEKHG3, PPP1R26, TGFB1I1, PLAC8, IRX4, LCAT, TMEM171, ARSI, CHMP6, SPOCK2, MTHFD2, ZNF264, HOGA1, TRIM47, ZBTB43, RGS12, FNDC11, JAG1, LAMA3, TMEM51, SLC2A12, C6orf141, PHLDA1, NR3C1, ZFP36L2, OVOL2, CCNA1, TGFA, LDLR, LAMC2, TNS3, GJB2, INF2, IRF7, ID3, PHLDA3, ARHGEF16, CCN2, FAT2, CDKN1A, TOR4A, VSNL1, PNLIPRP3, NOXA1, HES6, IL1A, PLEKHH3, HS3ST2, HBEGF, CCS, TRIB3, ZSWIM6, LTBP3, EGR2, PRDM8, HS3ST1, CEBPB, DBNDD1, CCNYL1, KLHL28, ENC1, DENND2D, PTPRE, RHOV, SCG5, CCNE1, FAM43A, IER3, MTUS2, SH3RF2, IFNGR2, TOX2, MYLIP, EIF4G2, NAB2, ZBTB4, DNAJA4, SPRED1, CDK18, SCNN1A, PPRC1, PPM1B, CYP4F3, PTGS2, TENT5B, TSKU, SEMA4B, GNB1L, GJB4, PLD1, STC2, GNA15, CITED4, GJB5, MSL3, SLIT2, SYNGR1, IL1RN, SREBF1, RASL10A, CTSK, DUSP4, ZNF365, FJX1, SACK1A, RBM4, JMJD4, SERPINB8, HNRNPA0, VPS37B, SP3, GADD45G, FAM222A, TGFBR3, ZNF77, TMT1A, UPP1, PDCL, TNFRSF21, PHF23, IGSF3, TUBB4B, MYC, LMTK3, KLK7, RAB24, JADE2, IL1B, TBC1D2, DNAJC24, RBM14, LSMEM1, SNAI2, ARHGEF2, RAB7B, PRNP, LTBP4, VPS9D1, RC3H2, FOS, RNF6, VEGFA, DAAM1, SH3PXD2A, PDZD2, TENT5A, FOSB, NRP1, SLC35C1, MCL1, CDKN2B, GMCL1, PHLDA2, PAPPA, FICD, ABTB1, BNC1, PER2, CRYZL1, ECM2, HRK, CYP26B1, XBP1, CMTM3, RAP1GAP2, TUBA1A, DST, E2F7, NHS, IRF2BPL, CDKN2D, MANEA, BHLHE40, DDX21, RNF152, DYRK1A, HAS3, NUP58, NAB1, GJB3, ETV4, GPR37L1, ALDH3B1, RAI1, MN1, CCN1, PLOD2, DCBLD2, LRIF1, HSPA4L, TACC2, DHRS9, CHAC1, VAMP1, MAF, PLEC, NPAT, CD55, AEN, IRX3, METTL1, MICB, OMD, EGR3, AJUBA, CDC42EP1, TNFRSF25, GADD45A, WNT10A, DUSP10, HAS2, ACER3, HPDL, ADM2, SLC25A42, TRIB1, RAD21, LZTS2

Column: pone.0014272.s009.xls-Ex2_12h-HGNC_gene_symbol
Genes (634): SPRED1, IFNE, GTF3A, CDCA7L, CTNNBIP1, TUBB3, OSBP2, PRDM8, STARD13, SH2D5, ALDOC, APCDD1L, PER2, FAM111A, SERPINB8, FHOD1, GABARAPL1, KPNA2, IL1B, MYLIP, MATN2, PNPLA7, UQCRH, KDELR3, HBEGF, SOX9, EPHX2, PPARGC1B, FLRT3, H4C5, FAM107B, RNASEL, CYP3A5, CYP1B1, RUNX1, IER3, ST3GAL5, IP6K1, TYMS, H3C4, FAM81A, TRIM38, CCN2, DCBLD2, MND1, DUSP6, PLLP, FOXA1, RPS15, TNFRSF11B, EGR1, LRP8, NR4A2, PSPH, GINS2, LIMCH1, EML4, ITGB4, TNFSF10, HOGA1, DST, RAP1GAP2, RDH10, HYOU1, IFIT1, DAPK2, TNC, SIPA1L3, SEMA6D, AARS1, PAPPA, NUDCD2, IL1RN, RHBDL1, TIMP3, KRT15, TSPAN13, REL, SPATA7, FBXW10B, MUC16, ANKRD29, PDSS1, HOMER2, PTPN13, ATXN1, TJP3, WWOX, ADM2, TNFRSF25, CYP26B1, ABCE1, LAMA3, PRKCD, SASH1, ROPN1L, CEMIP, GBP2, ATP2A2, ACACB, ELL2, TMT1A, TMEM200A, FXYD3, FJX1, NAA15, CD24, ARK2C, HCFC1R1, NEK2, CYP4F12, IFI6, WARS1, SELENOI, LYAR, PLCXD3, WBP1, PORCN, ULK1, ERBB3, CYP27B1, TPM2, LGALS3, HEY1, LYPD1, HCAR2, ADI1, ALDH3B1, CHAC1, EXO1, TMEM167A, AVPI1, GPRC5A, CTPS1, NGEF, PTGS2, KCTD12, VMP1, DENND2B, TTYH2, GABARAPL2, ASNS, BCL6, RBMS1, BCO1, SLC27A1, MAFF, KITLG, VEGFC, SEH1L, PUS10, SLC71A1, TUBB, ZBED2, GJB2, BCAT1, SYTL2, CDK4, MAP1LC3A, DRAP1, SLC20A1, SCARA5, SLC2A12, ZNF585A, KCNK1, PCK2, YTHDC1, MPPED2, ELFN2, GRHL3, CLDN1, GOLIM4, MCL1, H2AC18, DPM2, CCNDBP1, SRXN1, FBXO32, H2BC21, TUBB6, RGCC, H2AC25, SETBP1, BMAL1, PRELID1, NCR3LG1, NFKBIA, KRT16, VAV3, SPHK1, GPNMB, YIF1B, YARS1, FOSL1, EPS8, PITPNC1, IGFBP3, TUBB2A, MAL, ADAM8, SLC25A15, AAMDC, RAC2, PVR, LAMC2, PDLIM7, ARHGEF4, H4C8, FAM167A, NOTCH1, SCEL, GPR37L1, RCN1, MAPKAP1, FOXO4, PAPLN, ADHFE1, ALDH1A1, OSBPL5, MMP10, MYC, MSMO1, CCDC28A, RBMX2, GULP1, SMOX, LRATD2, TRAFD1, SCARB1, PDGFA, ELF3, SH3BP1, SERPINE2, TUBA1C, WSB1, CFAP206, CITED4, ARL14EP, IL15, OLFM1, FBXO15, CEBPB, ABHD17B, RRBP1, CDH4, KLHL24, CDKN1A, GPD1L, CLIP3, GET1, TCN1, SACK1A, HNRNPU, POGLUT3, PNPLA2, H2AC20, ABCG2, STON1, C6orf141, IPO5, AMD1, TOX2, PRNP, HROB, INSIG2, TIMP1, TOM1, GALK2, MAP3K20, IL33R, ARHGAP25, SMAD7, HACD1, NOTCH3, IQCN, SERPINE1, STAMBPL1, EARS2, MST1R, PDGFB, TENT5A, MED21, HSPB3, TAF9, SNAI2, DUSP10, SMPDL3A, PLA2G10, FAXDC2, MTAP, CYP4V2, HPRT1, PRIM1, ADAM19, DCPH1, C1GALT1, ASAP3, KIAA0040, NAP1L1, WDR36, JUNB, IDS, MTHFD2, TM7SF2, ETV5, EGR2, TCHH, IRF7, TAGLN3, SOWAHC, CIDEB, H2BC11, C9orf152, ANKMY2, ANTXR2, FOXD1, SH2B3, GSDMC, SPAG1, NDRG4, PTPRE, ALDH3B2, NMU, PROC, SMCO4, NT5E, ADRB2, FNDC11, ATF3, PARP9, SPRY4, PLPP2, SCARA3, HSPA4, NEDD4L, AHCTF1, NRG2, BAIAP2L2, MFAP5, MKKS, EMP1, SPTLC3, SMS, CCN1, SLC7A5, CAPNS2, CAPN3, MTUS2, MACROH2A1, NEDD9, PFKFB4, WDHD1, CSAD, GBP6, GPT2, RDH13, KCTD15, GALK1, PPIL1, GPR87, IARS1, OLR1, RNF19A, OAS1, BTBD16, CEBPG, DTL, HNRNPAB, XDH, DDX21, TRIM2, NRG1, IFI27L2, C14orf132, TMEM38B, ATR, RPL14, ALDH6A1, TRIB2, FOS, OCIAD2, TUBB4B, PTTG1, DHRS3, PCSK5, MTHFD1L, H2AC8, ID2, KLHDC9, CAT, ADD3, SLCO2A1, MCM10, PUM3, TP53INP1, DSG4, TFPI2, ZIC2, TSPAN5, TGFA, SFN, MCTS1, HSPA5, ISYNA1, TRIM6, OCEL1, H4C14, MXRA5, IL7R, ZSCAN31, ING4, CBS, RNPC3, GALR2, IFIT2, ASB9, CYP4F3, PLA2G7, PRSS3, ZBTB44, CYP26A1, VIPR1, KLF11, PIK3IP1, ILDR1, IDI1, PYGB, GATA3, ATP6V1C1, H2AC11, RALGPS1, MAP2K6, AGTRAP, CYP1A1, FBXO4, MYO1C, ABCC4, MPRIP, NPL, LAD1, POLE2, MAP3K8, IRS1, CASP6, SHMT2, BFAR, DEFB1, TXNDC5, CCDC191, SYN1, CEBPD, H3C10, ARID4A, KRT6C, NRG4, GART, RPL37, NAV3, TCEA3, WFDC3, TUBA3D, CCNE2, ABCC5, SERPINB13, RAN, JUN, ACTN1, MAF, TNFRSF12A, APPL1, NRP1, ETS1, FMO2, VAV2, MLKL, CCS, PLEK2, DDIT4, PTGES, DIPK1B, MPZL2, HSPA9, CD70, RRS1, ZNF217, MTURN, H2BC5, KRT6B, BMF, H2AC6, PELI2, ROCK1, ANXA10, PYCR1, NFE2L3, CDCA5, TBL1X, SSPN, RAB7B, FGD3, GRB7, UBA7, MICAL2, DOCK8, PLCXD1, FUT4, SLC7A11, PC, PSAT1, DUSP4, PMEPA1, VEGFA, SH3RF2, RFC3, TP53, ZSWIM1, C1orf122, TP53INP2, PLEC, EPHA4, TMPRSS4, LRFN4, SLC47A2, SH2D3A, AAK1, CD14, TMEM171, CITED2, TUBA4A, MCM2, F3, PTK6, CDC45, SH3KBP1, PTPRR, AMOT, PRPF38B, CREBRF, RAB26, OAF, MIX23, SREBF1, CENPK, LMO1, AEN, STEAP1, HOXA2, RGS2, FOXN3, TMEM158, FAM43A, MBOAT2, WNT4, PHLDA2, MST1, BNIPL, CD276, GCLM, TUBA1A, PAICS, EPHB6, OSBPL7, IRX3, RASSF5, HES6, SCNN1A, ADGRA3, RNF152, ECM2, POMGNT1, CDK11A, ACTB, AGFG1, ASIC1, IL1A, UPP1, RSRP1, FSCN1, TRIB3, CSRNP1, TRIM47, ABAT, SMARCA1, XBP1, MAL2, HMGCS1, TENT5B, SLC29A1, TSPAN4, GPER1, RIPK4, PPFIBP2, GLS, CCNA1, CDC42EP2, LETMD1, ARHGDIA, CROT, PLAUR, GNG4, NME1, ARL14, PLXNA1, CDC25B, EFNA1, MBNL3, ATOSA, FERMT1, INSIG1, CXADR, HNRNPF, ARHGDIB, ARID5B, GALNT12, S100A2, E2F7, DHRS9, CMTM7, CEACAM6, GNA15, PPP2R2B, RNASE4, DDIT3, ANGPTL4, TES, ERRFI1, PTGER2, ITGB1, CAPRIN2, ODC1, UBL4A, GFOD1, NEU1, ABCC3
